Paper: PMC9889330 (part 1 of 2)
Gene lists read by software from the paper's tables and supplementary files (Rummagene). Names were converted to human gene symbols, whatever the organism studied; row order is not kept.

Column: 41419_2023_5614_MOESM14_ESM.xlsx-Supplementary_Table_S3-Gene_symbol
Caption: without metastasis by mining GEO datasets (GEO accession: GSE6752) [18] (Fig. 1B; Supplementary Tables S**4**)  Supplementary Table S4
Genes (2176): SNAPC1, ATM, TEX13B, EFNA5, NCKAP1L, DNM1, ELOVL6, NPAP1, GID8, TAF3, SMUG1, MAGEC1, ARID3A, RB1, ARHGAP11A, TLCD3B, SBNO2, CLC, OR2F1, WDR77, SLC9A8, AKAP5, PAWR, SYT4, NFYC, SLC18A3, HCFC1, CTSZ, PDE6C, CENPM, ALOX15, POU2F2, AHDC1, CT55, SQSTM1, PTTG1, SOAT2, ZC2HC1A, BMP10, MUC13, NOL12, TBC1D10B, PENK, TMEM74B, PRG3, GCM1, CHI3L1, HS3ST2, SYP, HAND1, SCO2, ADAM2, GNRH1, ESAM, MACO1, HRG, PLAAT1, TP53INP2, GCNT3, SLC7A1, MPO, APOC2, GALNT6, RGS3, OR52L1, DNAJC18, FGB, DIDO1, TAL1, TACC3, SLC17A9, FAM124B, TANC2, RASGRP3, H2AP, P2RY14, ADCYAP1R1, RPH3A, DDX17, TFAP2A, ACVR2B, NDUFV1, OR2S2, MAK, PSORS1C2, EPC1, GRID1, FERMT3, VEZT, RAD18, RREB1, ZNF638, ARL13B, WNK1, SFTA2, GRIA1, IGFBP1, ZC3H3, DPF1, XRCC6, LPAR4, CYP17A1, LRRTM4, SP2, NTN1, GABRA4, PDE4B, SLC13A2, AGGF1, KEL, ADRA1B, PRDM12, CA6, HAGHL, EOMES, NANOS1, COL11A1, LIMK1, GDA, LILRA5, LYZL6, FNBP4, CPN2, JRK, KLF13, KAT6B, AGTR2, SUFU, CP, NTNG1, TAS1R1, UBR2, HMBOX1, UCN, USP29, CNGA3, NOS1AP, NPTX2, RAB24, NUP58, CKS2, CELF4, HAUS6, SLC16A14, NDUFB4, TNF, FOXE1, SHOX, PFKL, HAL, GP1BA, PHTF2, NACAD, GIMAP7, SCG3, CD1C, ALPK3, PROC, ZNF587, GDF6, HS3ST1, RNF213, CSH2, GPR119, REG3G, MOG, EDN1, GPAM, HAS1, TCOF1, KIF3C, CRMP1, C8G, PSORS1C1, SLC7A9, ZNF331, IL2RA, PPP4R2, PRELID3B, KIF3B, INA, GDPD3, SAGE1, CAMP, TRIM31, TMEM59L, LPO, KIF3A, ABCC5, GPR31, ZDHHC13, NKX2-1, TAOK1, FNBP1, TNFSF11, DCAF16, SMAD1, NSG2, MS4A14, NR1H4, RPA4, PAX9, STMN2, LRP2, LIPC, ACRV1, ACTL7B, P2RX7, AVP, RXFP3, TMEM191B, PPEF2, MXD1, MCRIP2, CD5L, ALOX12B, TK1, PLA2G3, HTR7, TRIM48, RNF112, ITIH1, MAP4, LBP, TCF15, MED13L, SAYSD1, UPP1, HBD, MIOX, NPL, BCL2A1, NR0B2, EGFL6, MLEC, APOC3, MYO9B, KRT1, NCOR1, RAPGEF5, ELK3, BACE2, AEN, NSDHL, GRM5, USP7, GOLGA8A, KCTD11, ZIM2, SCTR, LDB2, WNT1, NFKBIB, NOL7, CENPI, FGFR1OP2, WSB2, RHBDL1, DPP6, SGK2, SNX1, CLDN15, COX6C, RTBDN, SERPINB3, DLGAP4, RAB35, PLA2G1B, CBFB, LARP1B, SRPRB, ASIC3, PRRC2B, GC, TASL, CYP8B1, SHCBP1, RUFY1, CXCR3, CTTN, BTNL9, PEG10, MXI1, CACNA2D2, CPNE7, COL4A1, PRDM13, BTN1A1, TULP1, FZD8, NKX2-2, FXYD2, VTN, CYP4A11, MAP2K2, ANKRD12, PRKAB2, GOLGA2, FGL1, RGS9, PDP1, CCL24, MMRN1, TBC1D25, CCR1, CYP19A1, RNFT2, KIF2C, SLC12A7, ZNF800, ITGB3, KCNQ4, PIK3AP1, DAP3, MAN1A1, ITGA4, GUCY1A1, PDE1B, DOCK4, STMN4, SMAD5, PYROXD2, OR2D3, S100A12, PVALB, THPO, DUSP7, CCDC186, SULT1C2, ETV6, PFKP, RASSF7, IL24, PRMT2, PAXBP1, PDE4DIP, APBA2, NCOA2, ESPL1, CD70, GNA13, PITX2, A1CF, MMP8, PDCD1, HDAC10, HTR1D, GZMB, SLC20A2, AKR1B10, ITCH, INSL6, CMTM5, TMCC2, NGFR, ATF7, AQP7, CHD6, HTN3, CHRNB1, CD1E, PODN, RHAG, HBE1, CEP83, ADGRE1, MYCT1, PNOC, SRPK1, CAMK2N1, TLK1, AURKB, DSEL, CHD2, CCT6A, SLC28A1, MASP2, FOXK2, OIT3, HOXC5, PROK2, BTK, GNPTAB, ALDOB, UST, MS4A12, PDP2, SREBF2, AP2S1, CDHR2, ALK, SPACA3, PNN, COL4A4, SIM2, TMEM176A, SLC28A3, ASPHD1, TFR2, FBXW8, ITGB8, TPX2, PRAP1, OR2AE1, TLX2, ZDHHC11, DPF3, ULK1, CEL, CDX2, NXPH2, ATP10B, GPT, BLK, OR6C4, TSHB, RAD52, ZCCHC7, LRRC3, E2F1, MRTO4, PLK2, ITSN1, SLC19A3, CDKN2A, B4GALT4, OSM, PIGR, TAX1BP1, RAB3IL1, POLR2A, SIN3B, GPR157, TAAR2, PIP4P1, PIN4, CCNE2, SDCBP, APOBEC1, LY6G6C, CCNT1, SNTG1, NFIC, GPATCH2L, CEP41, OLFM3, GALR1, PPP1R13L, MUCL3, CRYBG2, USP22, STC2, KNG1, SFTPB, G6PC1, COQ8B, AZU1, MAMDC2, SLC35C1, NR4A3, PCSK4, AKTIP, SPRING1, DNASE1, PADI4, SLC4A10, BCAT1, STX2, ATOH1, RBSN, MAP1LC3C, PHOSPHO1, GLRA2, GAS2, RASL11A, EXOC6B, SLC22A7, SPTB, PCDHB14, CALB2, DOCK8, HSP90AA1, KIAA0930, PDE7B, ESF1, ELF2, NEIL3, HPGD, GPC3, SYK, ADORA2A, RAPGEF1, CCL15, CAPN7, PTPRF, TPM1, RCAN3, KRT81, PDZD4, CD22, SUGP2, GNL3, PPP1R14B, DIO1, TIE1, WWTR1, SLC9A7, CPNE5, MAP3K12, WDR62, FAM20C, SRCAP, MAP7D3, RGS7, H2AX, BRCA2, HTR1F, PITPNM2, SLC17A4, BBOX1, H4C3, CCNK, ZMYND10, DNAJC11, SCD5, NLRP1, GABRG1, BPI, TFPI, PPP1R9A, FGFBP2, OGG1, TTYH1, OR5D13, GSDMC, ACSS2, MRPL11, IL36G, RPL35A, CEP170B, CHRM2, TNN, CR2, MRTFA, OTC, CPLX1, FAM120C, UCP1, PDXDC1, SLC7A5, CREB3L2, TAMM41, ODAD2, RPS19BP1, NWD2, PBX2, ARNT2, HPCAL4, LXN, FABP4, CCDC102B, SEZ6, SYNDIG1L, FOXH1, CREB3L3, H1-2, MARCKS, HAAO, MC2R, ADAMDEC1, ESYT2, RCOR1, DNASE1L2, PDLIM5, RAB14, PARVB, LEAP2, SLC6A11, ERP27, CLEC2L, KCNJ12, EVI5, MORC1, LSMEM1, OR8B4, TMPRSS13, ZNF157, NPFFR2, WNT5A, UGCG, LPL, SLC4A7, GRB2, PURG, KCNJ2, SVEP1, SDR16C5, SOX30, IL36R, SORBS3, NAPG, PLXNB3, TSPAN10, SCAF1, CGA, TMEFF1, CHST10, CASK, OR1G1, GPR173, MYH15, TTC22, ASCC3, ASH1L, PKNOX2, SUN1, MLN, NSFL1C, CDC25A, TRADD, RASAL1, PIK3R3, YLPM1, UCK2, PBRM1, GPR35, SLC29A3, CD1B, APC2, PDCD6IP, CLPB, THOC2, GLRX, IFNG, SULT2A1, HYCC1, DBNDD1, GLYATL2, RTP3, EPB42, NMNAT2, MAL2, SLC30A6, CA12, EHMT1, KISS1R, HOXB4, CARTPT, S100A7, SPTBN1, ARHGAP35, SAA2, HMGA1, GYS2, HIPK3, CUTA, SLC17A1, ZDHHC2, AHRR, CSTA, MICAL3, TGM2, PDE4D, SLC5A5, DTX4, KIF21A, CSRNP2, AMBN, SAMD9, NKG7, CLCN3, SMARCAL1, ZNF7, TNRC6A, SPRR1A, ZNRF2, MID1IP1, ANAPC5, PAX2, H2AC15, NGLY1, EXOC3L4, DIAPH3, ZNF22, ORC6, SNX6, RDX, KLC4, BHMT, ELL2, DSC1, SH3BP5, TFF2, F5, WHR1, CRCT1, PPP2R2B, REG1B, ADGRL4, HMX1, PACSIN2, VTCN1, GAS2L3, SNX27, GFRA3, FAM13A, SMARCC1, POU3F4, NPHS1, GBA2, ARID3B, RAX2, SSX1, AP3M2, CSAD, ZNF623, LHFPL4, TMEM132A, ARL5B, TECPR2, SPC25, INCENP, SERPINA10, IL5, CBX2, LNPEP, MROH9, PYCR3, CD80, GRM8, SLC8A2, MET, MMP20, FAM111A, AOC2, NCAPG2, SLC16A10, KRTAP4-1, INSIG1, A1BG, SPEF1, CELF1, C8orf76, GSDMB, CD68, IRS4, B4GALT6, HJURP, CACNA1B, PPY, ANKRD13D, SLC26A2, SLCO1C1, CCDC88A, CDA, URM1, MAZ, TINAG, ENSA, DCLK3, STX3, ITIH4, CES3, ECT2, CLCN1, MAGEA8, PI16, NRROS, RASAL2, KRTAP2-4, HSP90AB1, PCDH17, SNAI1, MORC2, UPB1, FSCN1, COL9A3, AMH, LRRTM2, SERPINE1, TUBAL3, HSPA4, TTR, DHCR7, CTSS, STK4, SMG6, IL4, LRRC1, SLC34A1, SIRPA, CPS1, DUOX1, MRPL46, GBX1, ICE2, DNAJC24, ERVFRD-1, XAF1, NDUFA3, DOCK1, RERE, E2F3, IPO8, SEMA3A, RIPPLY3, FOXE3, FBXL6, RNF216, DAPK3, PAX4, MRPS12, ZNF552, NVL, ACE2, ZBED4, SYNPR, CEP43, SLC52A3, ELF5, ABCG8, ARHGAP5, GP1BB, HLA-DPA1, SCN3B, SYMPK, LRP10, GPR88, PLCB2, S100A8, DDX6, ZP4, MAGEA11, APOC4, SCLT1, CTNNB1, TRA2A, TCAF1, ACIN1, MPLKIP, TRIM36, UNC119B, PRTN3, RAD51B, CENPA, SIM1, PTPRU, AFDN, PLAC1, MSI1, ACVR1B, GNG3, FBXO41, OR11H4, KRTAP3-2, KCNA1, NMU, CDC25C, ALPK2, CHRNA1, SLC15A1, SYT7, CASP8AP2, CLTCL1, FAP, SQLE, APBB1IP, PJA1, BAX, SLC30A3, AQP9, ADAMTS3, DGCR8, SLC2A2, OPALIN, ABI3BP, RIT1, TEAD1, MGST1, MYL7, C1orf35, C1QB, GJB7, THRSP, ATP2B3, ZNF281, CXCR5, SLC7A6, SLC10A7, LRRC8B, LARS1, ZNF556, CASP10, ADORA3, ZFAND6, ZNF277, HSPA1A, SF3A1, SLC16A1, ASF1B, PPFIA4, FAM20A, SLC39A8, LIG4, ALB, SNX29, RADIL, TCF19, SIGLEC15, DMTN, LCT, AVL9, CEMIP2, SENP3, DNAJB1, MGAM, CRHBP, ARPC3, PPP6C, PROP1, SLC25A31, PYCR1, NUP210, CRYGS, HOXD9, PCK1, GIMAP6, IFRD2, CEP170, KIF11, HOOK1, DAZAP1, CARD18, ACTL6B, WNT3, PRKG2, CALCR, CXXC5, CHGB, OR5D18, NTSR2, UBE2C, AUP1, RGS6, TNNT2, PRKAR2B, PRKAG2, MC4R, CHL1, PAF1, GPRC5C, EIF4EBP1, MNX1, SLC6A17, ADH1A, GRWD1, CD36, CPEB2, SLC26A8, FSD1L, KPTN, HIRIP3, COX19, MELTF, NPY1R, DEFA4, MAPK8IP3, NHERF4, CLEC1B, CTRB1, GPR176, RFX2, ZWINT, APOA4, UGT2A1, MAGEB1, ASPM, RALGAPA1, ART4, H4C5, PGAM2, PHLPP1, ZNF641, WASF3, FNDC8, TRIM46, NCAPG, BIRC7, PDZK1IP1, THBS2, ZNF10, LRRC32, C4BPA, RHOF, DPYSL5, CSPG5, WDR13, MELK, SUCNR1, CNR1, CASP5, DLL4, NFE2, OR11A1, KMT2A, SPCS3, TNFSF4, SPTBN2, TYR, ZNF117, GUCA1C, TBL1XR1, OR8A1, HPCA, ZNF805, H2AC25, CASP2, TCL1B, GNGT2, CDH7, AQP6, MYBPC3, DAB1, ADM, MXD4, PRKAA2, GPR21, SEMA6A, KLF5, MYO15B, BIRC5, MIS18A, TM4SF20, NUAK1, EHF, QRSL1, COL1A1, CLCA1, PLVAP, FIS1, NFASC, LUC7L3, PELO, PARP14, AGAP3, RASA3, VWCE, SLC3A1, RBBP6, UBFD1, ANO3, SRRM2, HOXB1, LY6G6F, GALR3, ALAS2, ADGRF5, MRPL58, FPR2, EIF3K, CNRIP1, ARMC8, HSD3B2, MLPH, PTPRB, ZBTB43, INSM2, SLC68A1, LTB4R2, SLC11A1, NECAB2, NEU3, WDTC1, CCL16, FRS2, TGM4, SLC25A2, ADCY10, ZNF407, TFG, LILRB3, CALB1, GCGR, GAPDHS, ABHD2, CSN2, UTP23, HP1BP3, CBX3, PRLR, ADAMTS12, OR4A15, SELENBP1, CST4, GABRA5, GABBR2, UBE2T, EGLN3, PRLHR, DDC, PPP1R15B, AHSP, ADAMTSL1, SLC2A7, KDM2A, PCDHB3, DHX34, GKAP1, GAL, UNC93B1, STK32B, ST6GAL1, OR2V2, GPC6, BAALC, AP1G1, SRGAP2, CASP4, HEATR3, MC1R, GLI1, CNPY2, MRPS11, SYT5, CMA1, AP2A2, HK2, MIA2, STAT4, CLEC4M, GBX2, ABCA7, YWHAH, SYNE2, ADAP2, FKBP4, OR8D2, NRGN, TIMP2, DPEP3, DNHD1, ANXA10, BLM, CLCN5, SLC30A8, OR13J1, HTR2B, DNAJC12, CAPZA3, HSD17B2, NALF2, FOXS1, ARHGDIG, SBNO1, LOX, ACER3, CBLN1, RAD51, ABHD4, AGO2, ARHGAP33, CHD9, CACNG6, NKAIN1, MEGF10, SLC13A1, GABRB2, FLT4, SLC30A2, RPL6, ADH4, SESN2, ASB4, PCK2, SHD, REP15, HAPLN4, NRP2, YAF2, NDUFAF6, ALPP, KDM4C, KLHL24, FOSL2, SLC35D3, GATAD2A, MAT1A, NDUFV2, LRCH4, LRP8, ADGRB1, OAZ1, ZNF660, RUBCN, SIGLEC1, MOB3B, TERT, SSX3, GATAD2B, RUFY2, MRM1, ERBB4, TSBP1, PLCXD2, GOLT1B, ZNF646, SFTPC, SEC61A2, FOXM1, FCN3, FOLR3, GEMIN7, HLCS, KRT34, PTPN21, BOK, GKN1, SAFB2, LMTK1, PEAK1, FAM114A1, PMAIP1, HLA-DOB, HEG1, BCL2L12, TCF3, SNX10, ANAPC2, RAI14, CTHRC1, ATG16L2, RAB3A, PCDHB10, PI4KB, NDUFB1, SUPT5H, FBP2, LUZP4, C20orf141, HDAC9, ZNF804A, CD19, PPAN, CYTH4, PLPPR4, BBC3, GRIN1, SLCO1B1, C1S, PUS7, SULT1C3, PSMG3, ROS1, FABP7, ADAMTS15, ZNF8, TAF2, CEP135, TRIP13, EREG, TFEC, MMP24, CIT, NTNG2, HTR2C, PACSIN1, PGBD5, EAF1, SAA4, CCDC174, DAO, TET2, CTTNBP2NL, GRIN2D, AICDA, COXFA4L2, CINP, RIMS3, TIMD4, SLC25A4, PRG4, SLC27A5, TNKS, NME1, CDT1, MTF2, GPR139, FKBP15, CACNA1F, NAMPT, DRAP1, XPNPEP3, CADM1, GPR101, NACC2, H2BC9, HROB, ZNF41, POLQ, SLPI, CDV3, CDC42EP1, PGR, ENG, NARF, TRPC7, NUPR1, SLC14A2, SFRP5, CCNL1, QTMAN, RCC2, ITIH2, LTA, TSSK1B, LGI3, PBX3, RAB6B, CAMSAP1, SIGLEC8, FBXL18, TACR1, AHR, LRRC4C, SLAMF7, SLCO4A1, GABRA3, KCNK12, IGF2, IL5RA, NFRKB, QSER1, SERPINE2, EMSY, CENPN, SPTLC3, RXRA, ANLN, NUDT14, PRR11, DLX6, FBXO46, PREX2, RPRD2, TRPM5, MAP10, RELT, CREB5, SDK2, ZSWIM1, CNR2, H2AC17, IRGC, ERC2, SFTPD, CCR7, MYT1L, CYP26A1, PLCZ1, MANBA, SYN2, FYN, FMO2, TRPM3, PLEKHG2, C14orf119, SSTR1, UPK3B, CNDP2, USP47, PNISR, JPT1, NFATC1, SKIC8, SP100, VAX2, ANGPT2, ATAD5, VPS53, H1-3, SPAG5, PHKA2, EPB41, CCDC39, HMGCS1, CEP55, ACY3, JAK3, BZW1, SIGLEC9, GPR68, LYVE1, USP37, H6PD, MED19, FSTL4, DOC2A, WSB1, VPS13C, MZF1, ZC3HAV1, TANK, GPR19, TRIM9, BRS3, AR, STC1, SFXN3, IGDCC3, EDIL3, NXPH1, MLLT6, AOPEP, SATB2, UPF2, LEP, TAF5L, GRIN2C, GSG1, ZMYND8, ADAMTS9, HABP2, IL11, PAH, SPATA31A7, STAT3, PRKN, ABCC2, TMEM81, NRN1, RAD50, SPINK1, UGT8, TSPAN5, NUFIP2, OLIG1, PLG, CHML, ATP5MG, NCF4, CALCB, IL17A, ANGPTL3, H3C14, RUVBL2, HIP1, PCGF1, CRYGA, SLCO4C1, EXOC6, PLA1A, GRIK2, CBLL1, DLG2, CEMP1, GTF2F2, HSPA4L, POLR1A, BNIP3, CHRNG, NOS1, WDR48, HSFX1, ASCL1, CRELD2, SH3KBP1, HRH1, ATAD2, SEMA4G, KIF24, SMR3B, SKI, OR51D1, FUT7, PIGS, PTPRJ, TGM3, ANKS1B, MAGEA4, ATXN2L, KIRREL1, SLAMF8, ZNF521, UBA6, SLC13A3, WASF1, CDKN2D, DDX55, EGFL7, CLEC3A, AOAH, POU4F2, PTPN11, VIL1, NOS3, HOXB5, LILRB2, IFNB1, AAK1, ORAI2, ECI1, LALBA, TMEM258, SPTAN1, SNX22, CELSR3, OBSCN, H4C13, NFAM1, TGFBRAP1, ADAMTSL4, REST, MREG, PLIN1, REN, DDX23, OPRPN, TAF15, RIC8A, NDE1, RHBG, LRCH3, SUZ12, CAMKV, LRRC8A, UNC5C, CDH24, LRRC31, RNF130, LHX6, DIPK2B, CCL27, PRPH, SLC17A6, TMOD2, TTC17, RSL1D1, LRP5, HBQ1, NTS, CSAG2, WASF2, FICD, RBBP5, DLAT, IGFBP4, NRP1, DRD3, ETNPPL, HSPH1, ARHGEF10L, PTPDC1, YEATS2, AIRE, BAIAP2L1, HRH3, SP4, IRF8, GSPT1, OLFML2B, SYNJ1, GALNT10, MPZ, SLC51A, HSPA2, EPB41L4A, PLA2G12B, KCND1, NOVA2, ERO1A, NCAM2, YY1, HBG1, ZBTB18, KHDRBS3, DDHD1, MS4A3, PALM2AKAP2, TICAM2, CFHR4, SLC38A4, RHOU, FAM131B, RTN4RL1, PIP4K2A, TROAP, MLF1, YTHDF1, RAD54L, EFNA2, STAR, KCNE3, RSRC1, SLC25A51, COL11A2, GPR137C, HMOX1, DCLRE1B, SLC22A11, MCHR1, COPB1, CRYAA, LAMB3, SLC6A7, ITGA11, CENPB, APOA5, MRC1, PRKCA, ATP2A1, FOXN2, POU4F1, C1GALT1, NR1I3, PFDN2, ADPRH, APOA1, PCDH12, FGF21, ZFP41, CAMTA1, ZC3H11A, SPP2, CTSC, SLC11A2, NAV2, DBF4B, PRSS33, MEDAG, HIP1R, CCDC15, PCDHB9, RFTN1, ZIC2, ABCC6, ATP2B2, LRRC19, CD163, CA2, ZMYND19, ZYG11B, IGF2BP1, PDZD7, PPBP, CHORDC1, SLC39A12, ANXA1, PLCXD1, MUC6, RCN3, EN2, MCM3AP, TCP11, GPR22, MED1, MAP3K9, ATP1B2, RETN, ABCG5, ARNT, SLC12A1, EPHB3, SLC12A6, TG, CHD3, TLE6, PIK3C2A, MCM10, H3C10, KRTAP4-4, TOMM40, ESM1, BDP1, CA1, HHLA2, GRPEL2, HILPDA, MSLN, PUSL1, DLC1, MACF1, MBNL1, PLOD2, TSPAN11, AFM, LYL1, FGF1, MAPK4, FAH, TLR3, SETD5, ITGAX, CARHSP1, WARS2, MSR1, PRPF18, CYP4F22, PPP1R16A, SLA, CDK13, ITLN1, PIK3C2G, PCDHB2, AHSG, NUF2, KIF15, EXO1, CSNK1G2, CA5A, MKI67, DYRK2, PDE10A, ATP1B3, TFAP2B, ARAP2, DMP1, HSPE1, SLC22A16, INVS, PHF12, MIS18BP1, FANCA, HNRNPH1, UBE2D3, LENG8, NPFF, CCL26, JUNB, PEX12, RUNX2, CASP14, SRGAP1, HEY2, KIF4A, EFNB2, CLIC5, TAT, KIF20A, FCER2, C8B, NF1, SCG2, PDE3B, GPR132, FAM219A, SLC16A13, EXOC5, ABCD2, PDGFB, FCRL5, WASL, IRF5, NUDT3, CATSPERB, CRTC2, CALN1, GSTCD, RBP2, KALRN, IL7R, LATS1, ALDH16A1, HOXA11, OR51B4, APLP1, GPR6, GRIN2A, CDK5R1, AKR1C3, CAND2, PRMT2IP, SASH3, TMEM40, SLC2A13, KCNK18, DDX10, GNLY, MSX1, GABRA2, BOD1L1, GPR32, ATF7IP2, CD300LF, IL25, OR7G3, CEP290, ZNF276, PRR29, RNF20, CNTROB, IGF2BP3, BCL3, AMACR, SLITRK2, AGRP, UBA52, ZNF365, LHX2, SOS1, NPR1, PLCXD3, UBTF, CCAR1, NAA15, SRGAP2C, INSL3, ALOXE3, LETM1, PHF19, CYP2C18, PKM, KCNJ13, CDK18, KMT5A, SLC13A5, ZNF480, CA7, OBI1, STUM, GCM2, NOP58, TIMM50, ASRGL1, AADAC, DTL, FOXD1, ZNF35, LGI2, TSPY1, IL6ST, NRIP3, PCDHGB7, IDS, SPRR1B, RELN, COL8A1, PPFIA2, MS4A7, NEDD8, PARP9, GPR148, CD6, CRISP3, PTPRN, HNF1A, NGF, ELOVL2, SH3RF1, KCNB1, SLC23A3, ERRFI1, GRAMD1B, HRC, VNN1, RASL10A, TMPO, MYL4, HNF4G, GJC2, SLC35D4, KIF26A, ZMIZ2, NEUROD6, CYTH3, ZCCHC3, KRT24, SMAP2, KNL1, CDH5, L1CAM, FSHR, GAN, OR51L1, FGF5, HYAL4, RBM26, PROZ, SLC6A13, C4BPB, MAPT, PCDHA3, DDB1, MTF1, TNFRSF10D, KLF1, CCL18, SLC18A1, ARL11, GRPR, KIF14, NSUN5, DNAJC5B, SCN8A, PSMD7, FANCC, GLDC, IL22RA2, TMEM38B, TRIM29, MEX3A, VEGFA, CPT1A, WSCD1, AHCYL1, OFD1, CPB2, PLAAT2, CDC42BPB, KERA, NCBP1, PTTG1IP, ZNF518A, GSK3A, UBE2I, FABP5, PLD5, ITIH3, NPM3, PSG6, SLC7A14, TRAPPC10, FNTB, SLC52A1, MANEA, BCL7A, TM4SF5, KIF27, BAAT, CFHR3, SLC25A3, CSPG4, RPS27L, STK39, TMEM53, RUSC1, GABRD, LIPF, H2AC13, NOX1, KHSRP, MN1, PTPRH, CACFD1, PRC1, ADAM19, GABRB3, MECOM, HGFAC, COA8, WDR5, RPS24, WDHD1, YOD1, GLRA1, RALA, TRIR, CDK6, PANX2, MT3, COL5A3, ADAMTS1, COLEC10, PCLAF, OGT, NFKB2, RPL27A, VIP, TNFSF14, PHLPP2, MAPK8IP2, MYRF, ADAM23, PITX3, MAPK1IP1L, CA11, ITGBL1, TTLL7, MAP3K2, GRIP2, PCDHGA2, COG8, SALL4, VASH2, SLC1A2, LIG1, AMBP, DHRS2, TCERG1, VSTM4, SCN5A, ZBTB21, MTRFR, KIF23, IL17RB, GCNT4, NRDE2, AK5, NACC1, BHLHE40, BLTP3A, ANKRD11, ARF1, PLEKHG5, TTC3, ABCD1, MASP1, GPR4, CX3CR1, AVPR1B, F2, IKZF4, BPTF, NOX5, ZNF213, KMO, SPIN2A, GAD1, GRIPAP1, RAC3, GIPC2, MADCAM1, CDH18, ZBTB7A, EDEM1, TTN, NETO2, ATP1A3, COPZ2, GOLIM4, FGF23, INPP4A, GPNMB, RNASE3, CASR, AUNIP, SEMA7A, SCN2B, DDIT4, TOB2, AQP2, BAD, CREBBP, PDIA2, SUPT20H, GINS1, KISS1, SLC30A10, TTC21A, CRYGC, PAGE1, ETFDH, SMNDC1, CPB1, PECAM1, SF3A2, EHMT2, PFDN6, MAP3K13, KCNJ14, MAGI3, OR2C1, CPZ, GRK2, PRKDC, PRKAG3, CDH17, SLC2A4RG, SIGLEC12, SLC7A11, ACACA, PRAME, NCOA3, DOK3, KDM3A, GUCA1A, RUNDC3A, DPP10, VN1R4, SLC5A6, ADGRE2, HAND2, FFAR3, SEMA5B, TRMT9B, TEX12, PAPOLB, ITGAM, RRAGD, RASSF4, BAG4, RNF123, RNASE1, DLGAP3, CAMKK1, TRAPPC9, CD96, SRD5A1, HMGA2, ADGRG1, SIRPB1, LRG1, CYLC2, SPAM1, CATSPERQ, ADAMTS10, SFI1, MAP4K4, EPB41L5, ZNF44, ELAVL3, SLC6A3, HAVCR2, VAV2, MEP1A, KLF9, AGPAT3, RIN3, RARB, SLC35B3, FOXN3, NR5A2, PARL, PCF11, CD93, LIMS1, FN3K, ITPKA, TNNI3, IL18RAP, SCRT1, TOP2A, SRC, TIAM1, SPECC1, PRG2, UHMK1, KIF18A, SINHCAF, BRIX1, CCNA2, UIMC1, LCLAT1, KCNJ11, SFPQ, ANKRD30A, KCND2, CYSLTR2, DUSP8, PTPRD, EPPK1, LY96, H4C8, CHST13, SLC25A23, RABL6, EVI2A, ALPL, VPS13B, GRIN3A, GRM4, CDC20, CD209, AVPR1A, SPINK5, TNFAIP6, MAFB, SMG1, UNC13A, DIAPH1, UBE2D4, H2AZ2, TRPA1, SDS, FETUB, PGLYRP1, MTFR2
